Gene lists read by software from the paper's tables and supplementary files (Rummagene). Names were converted to human gene symbols, whatever the organism studied; row order is not kept.

Genes (876): AADAT, ABCA1, ABCC4, ABHD17C, ABRAXAS1, ACAP2, ACOD1, ACOT13, ACP1, ACSBG1, ACSL4, ACTC1, ADAM20, ADAM28, ADAT2, ADCY8, ADCYAP1R1, ADGRA2, ADGRE2, ADGRL1, ADH1C, ADPGK, AGAP2, AGGF1, AGO1, AGO2, AGO3, AGO4, AIFM2, AK9, AKAP17A, AKR1C1, AKR1C3, AKR1E2, AKR7A2, ALAS1, ALDH1A1, ALDH3A1, ALG13, ALYREF, AMER1, AMER2, AMER3, ANKLE1, ANO1, ANO6, ANXA7, ANXA8, AP2B1, APOBR, APOL2, ARFGAP3, ARFGEF1, ARHGAP27, ARHGAP35, ARHGEF11, ARHGEF12, ARHGEF25, ARL15, ART5, ASAP2, ASL, ASS1, ATF6B, ATL2, ATP2B4, ATP5MK, ATP6V1A, ATP6V1D, ATP6V1F, ATP6V1G1, ATXN3, AZGP1, B2M, B4GALT1, BANF1, BASP1, BCAM, BCOR, BDH2, BEND4, BHLHE40, BHLHE41, BIRC2, BKGD, BOD1L1, BORCS6, BPIFC, BRCC3, BRS3, BSPH1, BST2, BTN3A3, BZW1, BZW2, C11orf71, C12orf43, C19orf12, C1orf116, C2orf72, C4A, C4B, C5AR1, CACNA1A, CADM1, CALCOCO2, CALM2, CAPN15, CAPNS1, CARF, CARNS1, CCDC196, CCDC90B, CCHCR1, CCNA2, CCP110, CCSER2, CD300LG, CD33, CD40, CD46, CDC45, CDC7, CDH15, CDHR2, CDHR5, CDK12, CDK13, CDK14, CDK15, CDK16, CDK17, CDK18, CDK20, CEACAM8, CELA3B, CELF2, CELF3, CELF4, CELF5, CENPI, CEP120, CEP83, CEP89, CEP95, CERS4, CERS6, CES4A, CES5A, CFAP221, CFAP43, CFAP45, CFAP46, CFAP52, CFAP65, CFAP70, CFB, CFD, CFH, CHMP1A, CHMP1B, CHORDC1, CILP, CIP2A, CKB, CLDN24, CLEC3A, CLIC4, CLPB, CLVS1, CMTR2, CNKSR3, CNMD, CNTRL, COA3, COASY, COL28A1, COLGALT1, COX6A2, COX6B1, CP, CPNE4, CPSF4, CPTP, CPXM1, CRACR2A, CSDE1, CSF2RA, CSMD3, CSRNP1, CSTPP1, CTPS1, CTSA, CTSG, CTSL, CTU1, CUX1, CWC25, CWC27, CXCL12, CXXC4, CYBB, CYP2B6, CYP2D6, CYTH4, CZIB, D2HGDH, DAW1, DCAF10, DCAF12, DCAF12L2, DCAF6, DCPS, DCSTAMP, DCT, DDX18, DDX3Y, DDX4, DDX46, DEGS1, DELE1, DENND5A, DENND6B, DGCR6, DGKK, DIAPH1, DLGAP2, DLK2, DNAAF8, DNAH12, DNAH6, DNAJC2, DNMT1, DOCK1, DROSHA, DSTYK, DTD1, DUS2, DXO, DYNLT1, DYSF, DZIP1L, ECHDC1, ECI2, EDA, EDC3, EEF2, EFCAB13, EFCC1, EGFL8, EHMT2, EID3, EIF1, EIF3D, EIF3E, EIF3G, EIF3H, EIF3I, EIF4G1, EIF4H, EIF6, ELANE, EMC3, ENOX2, EPCAM, EPM2A, EPN1, ERI1, ERP44, ESRP1, ESYT1, ETAA1, ETNPPL, EVA1B, EVC2, EVX2, EXD1, EXD2, EXOC3L1, EXOC6, EXOSC6, EZR, F11R, F2RL2, FAAP24, FAM107B, FAM117B, FAM120B, FAM161B, FAM187B, FAM241A, FAN1, FAR1, FBXL19, FBXL2, FBXW10, FCGR2C, FFAR2, FGFBP1, FHIP1B, FITM1, FKBP10, FKBP1B, FKBP9, FLG2, FLT1, FMN1, FN1, FOLH1, FREM3, GAPDH, GAREM1, GAREM2, GAS2, GASK1A, GGACT, GGCT, GGT5, GGT7, GIT2, GJC2, GLI1, GNAS, GPATCH1, GPATCH11, GPER1, GPN1, GPX4, GREM1, GRIP1, GRK1, GRK2, GRK3, GRK5, GSAP, GSDMA, GSDMC, GSTM1, GSTM4, GSTO1, GUCY1A1, GYG1, H2AC1, H2AC7, H2BC12, H3-3B, HACD3, HAO2, HARS2, HAX1, HECW2, HGH1, HIKESHI, HMGN1, HMGN5, HMGXB3, HMOX1, HNRNPA2B1, HNRNPC, HNRNPDL, HNRNPF, HNRNPH1, HNRNPH2, HNRNPK, HNRNPM, HNRNPUL2, HS3ST6, HSFX1, HSP90AA1, HSP90AB1, HSPA13, HSPA9, HSPD1, HTRA1, ICE2, IDO1, IFNLR1, IFT57, IGDCC3, IGFBP3, IGFLR1, IKBIP, IL22, IL37, INO80, INO80B, INSM1, IP6K1, IRAG1, IRF1, IRF2BP1, IRF4, IRGC, ISCA2, ISL1, ITGA3, ITGAM, JADE1, JDP2, KANK2, KANK3, KAT5, KAT6A, KAT6B, KCNJ3, KDM2A, KDM4B, KDM5B, KDM6A, KIF26B, KIF5A, KIR3DL3, KLHL40, KMT2A, KMT2C, KNDC1, KRT10, KRT25, KRT27, KRT38, KRTCAP2, L3MBTL1, LAX1, LCN15, LCN8, LDAH, LGALS3, LGALS7B, LINS1, LMNTD1, LONP1, LPA, LPXN, LRP4, LRRC14, LRRC9, LTBP2, LUC7L3, MACF1, MACROD1, MAGEB10, MAGED4, MAGIX, MAN2B1, MAN2B2, MAPK1, MAPK3, MAPK8, MAPK9, MARCHF8, MAS1, MATK, MAVS, MBOAT2, MCM2, MCUR1, MDC1, MDP1, MECOM, MED17, MED22, MED24, MEPCE, METTL15, MEX3C, MEX3D, MFAP5, MGAT1, MICAL2, MICAL3, MINK1, MMP25, MOB1A, MOB1B, MOB3A, MOB3B, MOB4, MORF4L2, MPP3, MPRIP, MPST, MPZL1, MROH2A, MRPS25, MSL2, MSL3, MSTN, MTARC1, MTARC2, MTCL1, MTERF1, MTERF4, MTG2, MTPAP, MTRR, MUC3A, MUC6, MVB12A, MVB12B, MYBL2, MYBPC2, MYG1, MYO18A, MYO1C, MYO9A, MYOF, NAA11, NAA30, NAA35, NAA40, NACC1, NACC2, NAPA, NAPEPLD, NAPRT, NAV1, NCAPG2, NCAPH, NDC1, NDUFB4, NEDD4, NELFB, NELFE, NELL1, NFKBIZ, NIM1K, NIPAL2, NLGN4Y, NOP14, NOP58, NPBWR1, NPC2, NPY5R, NR2C2AP, NRF1, NSD1, NT5C, NUDT14, NXF2B, NXF3, NXPE2, NXPE4, ORC3, ORC6, OSTC, OTUD6B, P3H1, PAN2, PCBP1, PCDH11Y, PCDHB10, PCDHB13, PCDHB2, PCDHB4, PCDHB5, PCDHB6, PCDHGA11, PCDHGA5, PCED1A, PCED1B, PCSK5, PDCD5, PDHA1, PDIA3, PEX2, PGAP3, PGAP6, PGGHG, PGLYRP1, PHAX, PHB2, PHPT1, PI4KA, PI4KB, PIGG, PLA2R1, PLAAT3, PLCD1, PLEKHD1, PLIN2, PLIN3, PLIN5, PLOD1, PLSCR2, PNPLA2, POFUT2, POLD3, POLR2F, POM121, PPFIA2, PPFIBP2, PPID, PPIP5K1, PPIP5K2, PPP1R14B, PPP1R37, PPP2R3C, PPP6R1, PRDX6, PREX2, PRICKLE3, PRKAG2, PRKCB, PRKCSH, PRMT5, PRR15L, PRRC2A, PRSS21, PRSS8, PSENEN, PSMB8, PSMB9, PSMD8, PSME3IP1, PTBP1, PTCD3, PTCHD3, PTGER1, PTGR1, PTGR2, PTH1R, PTK2, PTK2B, PTP4A3, PTPRR, PTRH2, PUDP, PWWP3B, RAB2A, RAB4A, RAB5B, RACK1, RALGAPA1, RAP1GDS1, RASA3, RASA4, RAX2, RBFOX2, RBP1, RELT, REST, RETN, REX1BD, RHOA, RHOXF2, RIMBP2, RIOX1, RLBP1, RLIG1, RLIM, RMDN1, RNASE1, RNASE13, RNASE3, RNF112, RNF115, RNF213, RNPEP, ROCK2, RPF1, RPL10, RPS15A, RPS4X, RPS6KA5, RPSA, RRP1, RSPH14, RSPH6A, RTCA, RWDD4, S1PR5, SARS2, SAT1, SAXO2, SBK3, SCAF4, SCAF8, SCAND3, SCD, SCP2, SDR42E2, SEC11A, SEPHS2, SEPTIN11, SEPTIN7, SERINC2, SERPINA3, SERPINB1, SERPINF1, SERPINF2, SERPING1, SF3B6, SH3RF3, SHISA5, SHPK, SHROOM2, SIGLEC14, SIKE1, SIRPA, SIRPG, SKIC2, SKP1, SLC10A5, SLC12A1, SLC15A2, SLC16A2, SLC18A1, SLC22A24, SLC25A24, SLC25A6, SLC27A1, SLC2A12, SLC35A2, SLC35C1, SLC35D2, SLC35E2B, SLC38A5, SLC4A4, SLC5A1, SLC5A3, SLC6A4, SLC8A1, SLCO1A2, SLCO2A1, SLFN12L, SLX4, SMC4, SNAP25, SNRNP200, SNRNP70, SNRPD1, SNTG2, SNX18, SNX33, SOBP, SOWAHA, SOWAHB, SOWAHC, SPART, SPAST, SPATA31A3, SPATA46, SPCS3, SPECC1L, SPICE1, SPMIP6, SPPL2C, SRRT, SRSF1, SRSF7, ST3GAL1, ST6GAL1, STK24, STK26, STRIP1, SUGP2, SULT1A1, SULT1C2, SUMO3, SUN1, SUN2, SUPT20H, SV2A, SWAP70, SYBU, SYCE1, SYNM, SYNRG, TAF1B, TAF1D, TANGO6, TANK, TAS1R1, TASP1, TBC1D31, TCAF1, TCAF2, TCF7L2, TDRD1, TDRD12, TENM1, TENM2, TENM4, TENT4A, THBS1, THBS4, TLL2, TMA7, TMBIM1, TMED10, TMEM170A, TMEM171, TMEM225, TMEM268, TMSB4X, TNFAIP2, TNXB, TOMM70, TPRA1, TPRG1L, TPT1, TRAF3IP3, TRAP, TRAPPC10, TRIL, TRIP12, TRMT1L, TRMT44, TRPC3, TRPM2, TSNAX, TTLL10, TUBA3E, TUBB2A, TWF1, TWF2, TXNDC17, U2SURP, UBA3, UBA7, UBE2V2, UBXN1, UBXN6, UGGT1, UGGT2, ULBP1, USO1, USP48, USP49, UTP14A, UTP14C, VARS2, VCAN, VCPKMT, VPS13A, VPS35L, VPS72, VXN, WASF1, WDR45B, WDR46, WDR87, WNT7B, XDH, XIAP, XIRP1, XIRP2, YBX3, ZBTB18, ZBTB21, ZBTB8A, ZC2HC1C, ZCCHC14, ZDHHC11, ZDHHC5, ZFP36L2, ZG16B, ZMYM4, ZNF106, ZNF112, ZNF134, ZNF316, ZNF33A, ZNF347, ZNF354B, ZNF415, ZNF547, ZNF564, ZNF577, ZNF709, ZNF75D, ZNF77, ZNF93, ZP2, ZPR1, ZRANB3
Column: 41598_2017_6288_MOESM1_ESM.xls-All-Unnamed_3
Caption: the Bos taurus RefSeq protein database and the protein list was consolidated (Supplementary Table **S1**)  Dataset 1

Genes (538): A2M, ABHD12, ABHD2, ABO, ACO2, ACSL4, ADAM10, ADAM2, ADGRG6, ADGRL2, ADPGK, AFDN, AFG2B, AGPAT1, AGRN, AGT, AHI1, AIFM2, ALMS1, AMY2B, ANGPTL4, ANK3, ANKRD17, ANKS1A, ANO6, ANPEP, APMAP, APOA1, APOA4, APOB, APOBR, APPL2, AQP5, ARCN1, ARFGEF3, ARHGAP20, ARHGDIB, ARL4A, ARPC3, ARSA, ATM, ATP11A, ATP1A1, ATP1A2, ATP1A3, ATP5F1A, ATP5F1B, ATP5ME, ATP6AP1, ATP6AP2, ATP6V0C, AXIN2, AZU1, B2M, B3GALT4, B3GAT3, B4GALNT3, B4GALT1, B4GALT4, B4GAT1, BAIAP2, BCAS1, BCL9L, BGN, BLTP1, BMP1, BORA, BRD3, C1GALT1C1, C1QA, C1S, C3, C4A, C5, C7, C8G, C9, CALR, CAMK2D, CANX, CAPN6, CCDC170, CCDC68, CCDC9, CCN1, CCT3, CD2AP, CD5L, CD80, CDC5L, CDH1, CDH7, CDHR1, CFAP92, CFB, CFH, CGNL1, CHI3L1, CHID1, CHPF, CHPF2, CHRDL2, CHST14, CLDN3, CLDN8, CLIC1, CLU, CNOT1, CNP, COBLL1, COL11A2, COL14A1, COL15A1, COL27A1, COL3A1, COL4A2, COL5A1, COL6A3, COLGALT1, COPA, COPB1, COPS8, CORO1A, CPB2, CPS1, CPT1B, CREG1, CRISPLD1, CRISPLD2, CRP, CRTAC1, CRTAP, CSE1L, CSNK2A1, CTBP1, CTNNA1, CTNNA2, CTPS1, CTSA, CTSD, CTSH, CTSS, CUBN, CXCL12, CYBRD1, CYFIP2, DAD1, DDOST, DDR1, DENND3, DHRS7B, DIP2B, DMBT1, DMRTC2, DNAH1, DNAJB11, DNAJB9, DNAJC3, DNMT3A, DOCK10, DPM3, DSC1, DUSP7, DYNC1LI1, EDEM2, EFCAB3, EFHD1, EHBP1L1, EMC3, ENTPD2, EPHA10, EPHB3, EPN1, EPRS1, EPS8, EPS8L2, ERAP1, ERLEC1, EXT1, F2, FAM20A, FAM20C, FAT2, FBF1, FBXO45, FCGBP, FCGR2B, FCSK, FGA, FGB, FGD3, FGG, FGL2, FHIP1B, FLYWCH1, FN1, FOLR2, FTH1, FTL, FUBP1, FUCA1, FUCA2, GALNT2, GALNT7, GANAB, GAPDHS, GATA6, GBA1, GBGT1, GC, GIMAP6, GLA, GLT8D1, GOLGA3, GON4L, GPC1, GPC4, GPHN, GPN1, GPRC5C, GPX3, GRB2, GRN, GSK3A, GSN, GSTM1, H1-1, H1-2, H1-3, H1-4, H3-3A, H3-3B, H3-5, H3C12, H3C13, H3C15, H3C3, H3C4, H3C6, H3C8, H6PD, HBE1, HDAC10, HEPACAM, HERC4, HEXA, HHIPL1, HHIPL2, HINT3, HIVEP1, HJV, HPX, HRG, HS3ST1, HSP90B1, HSPA13, HSPA4, HSPA4L, HSPA5, HSPD1, HSPG2, HTRA1, HUWE1, HYOU1, IARS1, IDO1, IGF2R, IGFALS, IGFN1, IGSF10, IGSF8, IL17REL, INPP1, IPO7, IPO9, IRX1, ITGA6, ITGAM, ITGAV, ITGB1, ITGB2, ITGB6, ITIH4, ITPR3, JMJD8, KIAA1614, KIF23, KIF26A, KLHL13, KNG1, KRT1, LAMA1, LAMA3, LAMA4, LAMA5, LAMB1, LAMB2, LAMC1, LBP, LCN2, LGALS1, LGALS2, LGR4, LGR6, LIPG, LRP1, LRP2, LRPPRC, LRRC32, LRRC47, LTF, MAGT1, MAN1A1, MAN1A2, MAN1B1, MAN2A1, MAN2A2, MAN2B1, MAP1A, MARCKS, MARK3, MATN2, MATN3, MBTPS1, MDH2, MGA, MGAT1, MGAT2, MGP, MIA, MINPP1, MLEC, MROH2B, MRPL21, MSTN, MTHFD1, MTTP, MUC19, MYCBP2, MYF5, MYH3, MYO1D, MYO1F, NAALAD2, NAGLU, NATD1, NCKAP1, NDUFS3, NEU1, NID1, NIN, NKX6-3, NME3, NR2F6, OAT, OLFML3, OS9, OTOF, P4HA1, P4HA2, PABPC1, PABPC4, PABPN1L, PCDH12, PDCD4, PDCD6IP, PDGFC, PDIA3, PDIA4, PDIA6, PGLYRP1, PGLYRP2, PHACTR4, PIGT, PINK1, PLBD2, PLD3, PLG, PLOD1, PLOD3, PLXNB2, POFUT2, POGLUT2, POLR2A, PON1, PPIB, PPIC, PPP1R37, PRADC1, PRDX4, PRELP, PRKCSH, PRMT3, PROM1, PRPF8, PSMB9, PTPRC, PTPRF, PUM1, PVALB, PYGB, PYGL, PYGM, QSOX1, QSOX2, RACGAP1, RAD23B, RASSF4, RBM28, RBP2, RBP7, RGS11, RHOT1, RIF1, RIN3, RNASE13, RNASE2, RNASE4, RNF139, RNF17, RPL11, RPL12, RPL23A, RPL30, RPN1, RPS27, RREB1, RSBN1L, RTL9, RUFY1, SAA2, SCIN, SEC14L2, SEC14L3, SELENOF, SEMA3E, SEMA3G, SEPTIN11, SEPTIN8, SERINC5, SERPINA1, SERPINA5, SERPINC1, SERPIND1, SERPINF1, SERPINF2, SERPING1, SETD1B, SETDB2, SH3BP4, SH3GL2, SHANK2, SHBG, SHC1, SHROOM2, SHTN1, SIL1, SIPA1L1, SLC12A1, SLC12A2, SLC16A1, SLC1A2, SLC25A3, SLC25A31, SLC25A4, SLC25A5, SLC25A6, SLC31A1, SLC4A2, SLC6A14, SMPD1, SMTNL1, SNRPN, SNX18, SOX1, SPCS3, SPOCK1, SRGAP3, SRPRA, SRPX, ST6GAL1, STAMBP, STAT1, STAT5A, STAT5B, STEAP4, SULT1C4, SWAP70, SYNJ1, TAF4B, TANC2, TBC1D31, TBC1D4, TCF20, TCN2, TDRD9, TEC, TECPR2, TF, TGFB2, TGFBR3, THBS1, TIMP3, TLR4, TMSB10, TOM1, TOR3A, TPO, TPR, TPX2, TRIO, TRIP12, TSC2, TSPAN2, TSPOAP1, TTC7A, TTR, TXNDC5, U2AF1L4, UBR2, UBR4, UGGT1, UNC13C, USP20, USP5, UXS1, VASP, VTN, VWA1, WDR1, WDR59, WDR70, XPO7, XYLT2, YBX1, ZBTB18, ZMYND10, ZNF185
Column: 41598_2017_6288_MOESM2_ESM.xls-3-fold_up_in_colustrum-Supplementary_Table_S2_List_of_proteins_that_are_3-fold_enriched_in_exosomes_isolated_from_24_h_samples_compared_to_MM_sample
Caption: As shown in Fig. 3b, many proteins (Supplementary Table **S2**)  Dataset 2

Genes (68): ABCC4, ACSL4, ADGRL1, ADPGK, AIFM2, ANO6, APOBR, ART5, B2M, B4GALT1, C4A, CFB, CFH, COLGALT1, CP, CSDE1, CTPS1, CTSA, CXCL12, EMC3, EPN1, FHIP1B, FN1, FOLH1, FREM3, GASK1A, GPN1, GSTM4, H3-3B, HSPA13, HSPD1, HTRA1, IDO1, IGFLR1, ITGAM, LGALS3, LPA, MAGIX, MAN2B1, MBOAT2, MGAT1, MSTN, PDIA3, PGLYRP1, PLOD1, POFUT2, PPP1R37, PRKCSH, PSMB9, RNASE13, RNASE3, SERPINA3, SERPINF1, SERPINF2, SERPING1, SLC12A1, SLC25A6, SNX18, SPCS3, ST6GAL1, SULT1C2, SWAP70, TBC1D31, THBS1, TRIP12, UGGT1, ZBTB18, ZNF547
Column: 41598_2017_6288_MOESM2_ESM.xls-3-fold_up_in_colustrum-Unnamed_3
Caption: As shown in Fig. 3b, many proteins (Supplementary Table **S2**)  Dataset 2

Genes (441): AAMDC, ABCE1, ABCG1, ABHD17C, ACE, ACP1, ACSL1, ACSS2, ADAMTS18, ADRA1D, AHNAK2, AIDA, AK1, AKNA, AKR1C3, AKR1C4, AKR7A2, ALOX15, ANKRD22, ANO1, AP2M1, ARG1, ARHGAP18, ARHGEF17, ARHGEF37, ARID2, ARPC1A, ARPC5, ARRB1, ASPA, ASS1, ASXL2, ATAD3A, ATMIN, ATP2B3, ATP6V1F, ATRN, BCL2L15, BCL6, BCL7A, BCL9, BDP1, BIRC6, BLVRA, BPNT1, BSPRY, CAB39L, CABIN1, CACHD1, CACNA2D1, CALB1, CAPN1, CAPN2, CAPNS1, CAPZA2, CASP6, CCDC78, CCZ1, CD109, CD200, CEP170, CFAP43, CHMP3, CHMP4A, CHMP4B, CHMP5, CHRNB2, CIB1, CLIC2, CLPTM1, CMTM7, CNN2, COL16A1, COL1A1, COL20A1, COL22A1, COL2A1, COL4A4, COMMD9, COP1, COPE, COPG1, COPS6, COTL1, COX15, CRYZ, CSNK1A1, CT47B1, CTPS2, CUTA, CXXC5, CYB5R3, CYRIA, CYRIB, CYSTM1, DBI, DCTN2, DCXR, DDAH1, DDX4, DERA, DGKI, DHRS11, DHTKD1, DNAH14, DNAH7, DNAJB7, DNAJC12, DPP3, DSP, ECPAS, EEF1G, EEF2K, EFR3A, EIF5A, ELN, ELOB, ENG, ENPP3, EP400, EPPK1, EPS15, ERCC5, ESD, FABP3, FABP7, FBP1, FBP2, FDPS, FFAR2, FGR, FLNA, FMN2, FOXO3, G0S2, GALE, GARRE1, GCK, GGT5, GIPC2, GK, GLOD4, GLRX3, GMFB, GNAI1, GOLPH3L, GPAM, GPAT4, GPD1, GPD1L, GPRIN1, GSR, HDAC4, HDHD2, HINT1, HIP1, HMCN1, HNRNPM, IDH2, IDI1, IGSF5, INTS3, ISOC1, ITSN1, JUP, KCNE1, KCNMA1, KCTD1, KDM5B, KIF13B, KIF1B, KRABD3, KRT20, KRT222, KRT40, KRT72, KRT73, LANCL2, LATS2, LDHB, LIMS1, LMNA, LRATD2, LRFN3, LRWD1, LSS, MAP2K1, MAP2K4, MAPDA, MAPK13, MDH1, MDP1, MEMO1, METTL9, MFHAS1, MINDY1, MLIP, MPST, MSH3, MSRA, MTG1, MTMR11, MUC1, MUC15, MUC16, MVK, MYL6, MYO18A, MYO5A, NACA, NAGK, NAPA, NAPG, NAPRT, NAXD, NBEA, NFATC4, NFKB1, NIF3L1, NIPAL2, NME1, NMI, NMRAL1, NPAT, NRBF2, NRDE2, NSDHL, NUDT12, NUTF2, OCLN, ORM1, OSBP, OSBPL9, OTUB1, PAK4, PAK5, PARD6B, PBX2, PDCD5, PDZD8, PGAP4, PGLS, PGM3, PGP, PHEX, PIP4K2A, PIP4K2C, PITPNB, PKP1, PLEKHD1, PLPBP, PMM2, PNP, PNPLA3, PPA1, PPCS, PPFIA4, PPP1CB, PPP1R14C, PPP1R26, PPP2CA, PPP2CB, PPP2R1B, PPP2R2A, PPP3CC, PRDX5, PRG4, PRICKLE2, PRKAG1, PRKAR2B, PRMT5, PRPF39, PRPS1, PRPS1L1, PRPS2, PRPSAP1, PRRX2, PSAT1, PSEN1, PSMA7, PSMA8, PSMC5, PSMD11, PSMD14, PSME1, PSME2, PSPH, PTGR1, PTGR2, PTPA, PTTG1IP, QDPR, RAB11FIP1, RAB3IP, RACK1, RAPGEF2, RASEF, RBM12, RBM12B, RBM6, RECK, REST, RFC5, RGS6, RIPOR1, RIT1, RNF122, RPS6KA3, RRAS, RRP1B, RSPH14, RSU1, RYR2, SACK1G, SAMD9, SCAMP2, SCRIB, SEC13, SEPTIN4, SERPINB5, SERPINB6, SETBP1, SETD5, SFXN3, SH2D4A, SH3BGRL2, SH3BGRL3, SH3YL1, SHF, SHMT2, SHPK, SIPA1L3, SIX3, SKI, SKIC8, SKP1, SLC16A3, SLC39A8, SLK, SMAD5, SMARCA2, SMARCA4, SMARCAD1, SMIM1, SMIM5, SNF8, SNX5, SNX9, SP7, SPAST, SPATA21, SPTAN1, SPTBN1, SRCAP, SRM, STARD10, STK3, STOM, STRN3, STX19, STX7, SULT1A1, SUMF1, SUSD2, SYPL1, SYTL4, TALDO1, TAT, TBC1D24, TBC1D32, TBX18, TBX21, TCOF1, TENM1, TEX14, TGM3, TMC4, TMC5, TMEM125, TMEM151B, TMPRSS13, TNFAIP3, TNS4, TOM1L1, TOMM70, TP53BP1, TPD52, TPI1, TPM1, TPM2, TPM3, TPM4, TPRG1L, TRPC4AP, TSHR, TSTD1, TWF1, TXLNA, TXNL1, TXNRD1, UBE2D2, UBE2K, UBE2N, UBE2V1, UBE2V2, UBFD1, UBR1, UBTD1, UBXN6, UCHL3, UROD, USP12, USP32, USP46, UTP14A, VAMP1, VAMP2, VNN1, VPS18, VPS26A, WDR3, WDR48, WEE1, WHRN, WIPF1, XIRP2, YBX2, YBX3, YEATS2, YTHDF2, ZC3H13, ZC3H4, ZDHHC14, ZDHHC9, ZFC3H1, ZFHX2, ZNF189, ZNF384, ZNF385C, ZNF423, ZSWIM8
Column: 41598_2017_6288_MOESM3_ESM.xls-3-fold_up_in_MM-Supplementary_Table_S3_List_of_proteins_that_are_3-fold_enriched_in_exosomes_isolated_from_MM_samples_compared_to_24_h_sample
Caption: (Fig. 3c). Some of the abundant proteins in exosomes isolated from MM (Supplementary Table **S3**)  Dataset 3

Genes (42): ABHD17C, AKR1C1, ANO1, ASS1, ATP5MK, ATP6V1F, CAPNS1, CFAP43, DDX4, FBXL19, FFAR2, GGT5, HNRNPM, KDM5B, KRT38, MDP1, MPST, MYO18A, NAPA, NAPRT, NIPAL2, PDCD5, PLEKHD1, PRMT5, PTGR1, PTGR2, RACK1, REST, RSPH14, SHPK, SKP1, SPAST, SULT1A1, TENM1, TOMM70, TPRG1L, TWF1, UBE2V2, UBXN6, UTP14C, XIRP2, YBX3
Column: 41598_2017_6288_MOESM3_ESM.xls-3-fold_up_in_MM-Unnamed_3
Caption: (Fig. 3c). Some of the abundant proteins in exosomes isolated from MM (Supplementary Table **S3**)  Dataset 3

Paper: PMC5517456
